Source: Rummagene, which extracts columns of genes from supplementary tables. Genes are given as human symbols even where the study used another organism, and not in the table's order.

Genes (11): CXCL12, CCL17, IL6, VEGFA, GAPDH, EGF, CCL22, CCL18, CCL2, IL1B, IL10
Column: 1471-2407-14-330.pdf-2-Gene

Paper: PMC4024187
